Paper: PMC11851317
Source: Rummagene, which extracts columns of genes from supplementary tables. Genes are given as human symbols even where the study used another organism, and not in the table's order.

Column: ALZ-21-e14444-s002.xlsx-Table_S2-Supplementary_Table_2_List_of_the_25_AD_core_genes; ALZ-21-e14444-s002.xlsx-Table_S2-Unnamed_1
Genes (25): ABCA1, ABCA7, ABI3, ADAM10, APOE, APP, ATP8B4, BIN1, CASS4, CD2AP, CD33, CLU, CR1, HLA-DRA, MAPT, MS4A4A, PICALM, PILRA, PLCG2, PSEN1, PSEN2, PTK2B, SORL1, SPI1, TREM2

Column: ALZ-21-e14444-s002.xlsx-Table_S3-Unnamed_7
Genes (5): ABCA7, ATP8B4, CR1, PSEN1, PSEN2

Column: ALZ-21-e14444-s002.xlsx-Table_S4-Supplementary_Table_4_Genes_with_a_SKAT-O_P_value_0_01_in_the_ZIB_AD_cohort; ALZ-21-e14444-s002.xlsx-Table_S4-Unnamed_1
Genes (90): AARSD1, ABCC12, AHCTF1, AIDA, AKR1B15, ANKRD18B, ARHGEF1, ARMH1, BMP1, BMP2K, C10orf67, CABIN1, CAPN3, CARD19, CBARP, CBX6, CCDC15, CD207, COL14A1, CRADD, DCLK3, DIAPH3, DLGAP1, DPM1, DSC3, DUOXA1, ENTREP1, FAM135A, FKBP5, FREM3, FZD2, GIPR, GPLD1, GRIN2C, GSG1L2, HNMT, HOXC10, HSD17B6, ILDR1, KCTD15, KEL, KRT13, LAPTM4A, LARGE2, LHX4, MIB2, MORN1, MYH11, NBEA, NCKAP5L, NIPSNAP1, PITPNM3, PLCH1, PLEKHG6, PPM1M, PPP1R13B, PRC1, PRR22, PSD4, PTPRU, RABEP1, RBM6, RNMT, RPA1, RPL3L, SCPEP1, SEMA7A, SERPINE3, SF3B3, SGK3, SHISA7, SLC12A8, SLC12A9, SMAD6, SOX17, SSB, STK35, TBX4, THNSL2, TLX3, TMEM151A, TMEM79, TMF1, TP53BP1, TTF2, URB1, VIPR1, ZBTB24, ZNF723, ZNF729

Column: ALZ-21-e14444-s002.xlsx-Table_S5-Supplementary_Table_5_A_total_of_11_candidate_genes_identified_by_cross-cohort_SKAT-O; ALZ-21-e14444-s002.xlsx-Table_S5-Unnamed_1; ALZ-21-e14444-s002.xlsx-Table_S6-Unnamed_11
Genes (11): AARSD1, AHCTF1, CABIN1, CRADD, HNMT, RABEP1, RPL3L, SMAD6, STK35, TLX3, VIPR1
